Gene lists read by software from the paper's tables and supplementary files (Rummagene). Names were converted to human gene symbols, whatever the organism studied; row order is not kept.

Genes (150): ABCE1, ACO2, ACP5, ADI1, ADO, AGMO, ALKBH1, ALKBH2, ALKBH3, ALKBH8, ALOX12, ALOX12B, ALOX15, ALOX15B, ALOX5, ALOXE3, AOX1, BBOX1, CALR, CDO1, CH25H, CYGB, CYP11A1, CYP11B1, CYP11B2, CYP17A1, CYP19A1, CYP1A1, CYP1A2, CYP1B1, CYP20A1, CYP21A2, CYP24A1, CYP26A1, CYP26B1, CYP26C1, CYP27A1, CYP27B1, CYP27C1, CYP2A13, CYP2A6, CYP2A7, CYP2B6, CYP2C18, CYP2C19, CYP2C8, CYP2C9, CYP2D6, CYP2D7, CYP2E1, CYP2F1, CYP2J2, CYP2R1, CYP2S1, CYP2U1, CYP2W1, CYP39A1, CYP3A4, CYP3A43, CYP3A5, CYP3A7, CYP46A1, CYP4A11, CYP4A22, CYP4B1, CYP4F11, CYP4F12, CYP4F2, CYP4F22, CYP4F3, CYP4F8, CYP4V2, CYP4X1, CYP4Z1, CYP51A1, CYP7A1, CYP7B1, CYP8B1, DNAJC24, DOHH, DPH3, EGLN1, EGLN2, EGLN3, ETHE1, FA2H, FAXDC2, FBXL5, FDX1, FECH, FTH1, FTHL17, FTL, FTMT, FTO, FXN, HAAO, HBA1, HBA2, HBQ1, HBZ, HEPH, HIF1AN, ISCA2, ISCU, JMJD6, KDM3A, KDM7A, LCN2, LTF, MELTF, MIOX, MSMO1, NFU1, OGFOD1, OGFOD2, OGFOD3, P3H1, P3H2, P3H3, P4HA1, P4HA2, P4HA3, P4HTM, PAH, PHF2, PHF8, PHYH, PLOD1, PLOD2, PLOD3, PPEF1, PPEF2, PTGIS, RIOX1, RRM2, SC5D, SCD, SCD5, SNCA, TBXAS1, TET1, TET2, TF, TH, TMLHE, TPH1, TPH2, TYW5, XDH
Column: medi-102-e33478-s001.xlsx-Sheet1-Table_S1_Iron_metabolism-related_genes

Genes (86): ABCB6, ABCB7, ACO1, ALAS2, ATP13A2, ATP6AP1, ATP6V0A2, ATP6V0D1, ATP6V1A, ATP6V1G1, B2M, BDH2, BMP6, BOLA1, BOLA2, BOLA2B, BOLA3, BTBD9, CP, CYB561, CYB561A3, CYBRD1, EGLN1, EIF2AK1, EPAS1, EPB42, ERFE, FBXL5, FLVCR1, FRRS1, FTH1, FTHL17, FTL, FTMT, FXN, GDF2, GLRX3, GLRX5, HAMP, HEPH, HEPHL1, HFE, HIF1A, HJV, HMOX1, HMOX2, HPX, HYAL2, IFNG, IREB2, ISCU, LCN2, LTF, MELTF, MYC, NCOA4, NDFIP1, NEO1, NUBP1, PICALM, RHAG, SCARA5, SLC11A1, SLC11A2, SLC22A17, SLC25A28, SLC25A37, SLC39A14, SLC39A8, SLC40A1, SLC46A1, SMAD4, SOD1, SOD2, SRI, STEAP1, STEAP2, STEAP3, STEAP4, TF, TFR2, TFRC, TMPRSS6, TTC7A, VMA12, VMA22
Column: medi-102-e33478-s001.xlsx-Sheet1-Unnamed_1

Genes (64): ABCB6, ABCB7, ACO1, ALAS2, ATP13A2, ATP6AP1, ATP6V0A2, ATP6V0D1, ATP6V1A, ATP6V1G1, BMP6, BOLA2, BOLA2B, CP, CYB561, CYB561A3, CYBRD1, EGLN1, ERFE, FLVCR1, FRRS1, FTH1, FTHL17, FTL, FTMT, FXN, GDF2, GLRX3, HAMP, HEPH, HEPHL1, HFE, HIF1A, HJV, HMOX1, HPX, IFNG, IREB2, ISCU, LCN2, MYC, NCOA4, NDFIP1, NUBP1, SCARA5, SLC11A1, SLC11A2, SLC22A17, SLC39A14, SLC39A8, SLC40A1, SLC46A1, SMAD4, SOD1, SRI, STEAP2, STEAP4, TF, TFR2, TFRC, TMPRSS6, TTC7A, VMA12, VMA22
Column: medi-102-e33478-s001.xlsx-Sheet1-Unnamed_2

Genes (56): ABCB6, ABCB7, ABCC5, ARHGAP1, ASIC3, ATP7A, B2M, CFAP276, CLTC, CP, CYBRD1, DNM2, FLVCR1, FLVCR2, FTH1, FTHL17, FTL, FTMT, HAMP, HEPH, HEPHL1, HFE, HPX, HRG, IFNG, IREB2, ISCU, LCN2, LMTK2, LTF, MCOLN1, MELTF, MMGT1, NECTIN1, PGRMC2, RAB11B, REP15, SCARA5, SFXN1, SLC11A1, SLC11A2, SLC22A17, SLC25A28, SLC25A37, SLC39A14, SLC39A8, SLC40A1, SLC46A1, SLC48A1, STEAP2, STEAP3, STEAP4, TF, TFR2, TFRC, TTYH1
Column: medi-102-e33478-s001.xlsx-Sheet1-Unnamed_3

Genes (43): ABCE1, ACO1, ACO2, BRIP1, CDK5RAP1, CDKAL1, CIAO3, CIAPIN1, DDX11, DNA2, DPH1, DPH2, DPYD, ELP3, ERCC2, ETFDH, EXO5, IREB2, ISCA2, LIAS, MOCS1, MUTYH, NDUFS1, NDUFS2, NDUFS7, NDUFS8, NDUFV1, NFU1, NTHL1, NUBP1, NUBP2, NUBPL, POLD1, POLE, PPAT, PRIM2, REV3L, RSAD1, RSAD2, RTEL1, SDHB, TYW1, TYW1B
Column: medi-102-e33478-s001.xlsx-Sheet1-Unnamed_4

Genes (33): ALAD, ALAS1, ALAS2, AMBP, ATP5IF1, BDH2, BLVRA, BLVRB, COX10, COX15, CPOX, FECH, FXN, HMBS, HMOX1, HMOX2, HPX, IBA57, IREB2, NFE2L1, PGRMC1, PPOX, SLC11A2, SLC25A38, SLC25A39, SLC6A9, SRRD, TMEM14C, TSPO, UGT1A1, UGT1A4, UROD, UROS
Column: medi-102-e33478-s001.xlsx-Sheet1-Unnamed_5

Genes (31): ABAT, ACO1, ALAD, ATG5, ATP7A, B2M, BCL2, BECN1, BMP6, CCND1, CPOX, CYBRD1, CYP1A1, DRD2, FXN, G6PD, HAMP, HFE, HIF1A, HMOX1, MAP1LC3A, PDX1, SLC11A2, SLC40A1, SLC6A3, SNCA, TF, TFAP2A, TFF1, TFR2, TFRC
Column: medi-102-e33478-s001.xlsx-Sheet1-Unnamed_6

Genes (26): ACP5, ALKBH1, ALKBH2, ALKBH3, CDO1, DNAJC24, DPH3, EGLN1, EGLN2, EGLN3, FECH, FTH1, FTHL17, FTL, FTMT, FTO, FXN, HAAO, HEPH, HIF1AN, ISCU, PHYH, SNCA, TET2, TF, TH
Column: medi-102-e33478-s001.xlsx-Sheet1-Unnamed_7

Genes (23): AIFM3, AOX1, BOLA2, BOLA2B, CIAPIN1, CISD1, CISD2, CISD3, FDX1, FDX2, FECH, FXN, GLRX2, GLRX5, ISCA1, ISCA2, ISCU, NDUFS1, NDUFV2, RFESD, SDHB, UQCRFS1, XDH
Column: medi-102-e33478-s001.xlsx-Sheet1-Unnamed_8

Genes (15): MT-ND1, NDUFA1, NDUFA13, NDUFA2, NDUFA6, NDUFA9, NDUFAB1, NDUFB6, NDUFS1, NDUFS2, NDUFS3, NDUFS4, NDUFS7, NDUFS8, NDUFV1
Column: medi-102-e33478-s001.xlsx-Sheet1-Unnamed_9

Genes (10): ACP5, FTH1, FTHL17, FTL, FTMT, FXN, MIOX, RRM2, TF, TH
Column: medi-102-e33478-s001.xlsx-Sheet1-Unnamed_10

Genes (10): ALAD, ALAS1, ALAS2, COX10, COX15, CPOX, FECH, NFE2L1, PPOX, TSPO
Column: medi-102-e33478-s001.xlsx-Sheet1-Unnamed_11

Genes (11): ALAD, ALAS1, ALAS2, CPOX, EIF2AK1, FECH, HMBS, IREB2, PPOX, UROD, UROS
Column: medi-102-e33478-s001.xlsx-Sheet1-Unnamed_12

Genes (9): ATP7A, B2M, BMP6, HFE, HMOX1, SLC40A1, TF, TFAP2A, TFR2
Column: medi-102-e33478-s001.xlsx-Sheet1-Unnamed_13

Genes (9): BMP6, BTBD9, HAMP, HFE, HYAL2, RHAG, SLC11A1, SLC11A2, SLC40A1
Column: medi-102-e33478-s001.xlsx-Sheet1-Unnamed_14

Genes (6): FTH1, FTHL17, FTL, FTMT, LCN2, SRI
Column: medi-102-e33478-s001.xlsx-Sheet1-Unnamed_15

Genes (7): BOLA2, BOLA2B, GLRX3, GLRX5, HSCB, ISCU, NFS1
Column: medi-102-e33478-s001.xlsx-Sheet1-Unnamed_16

Paper: PMC10101319
